Source: Rummagene, which extracts columns of genes from supplementary tables. Genes are given as human symbols even where the study used another organism, and not in the table's order.

Genes (40): UBE2Z GUCY1A1 KCNE2 CXCL12 TCF21 APOA5 HDAC9 CYP17A1 JCAD RASD1 BCAP29 EDNRA PHACTR1 SMG6 WDR12 ZC3HC1 COL4A1 ADAMTS7 SORT1 PLPP3 HHIPL1 FLT1 ABO PDGFD IL6R HNF1A LDLR APOB PLG MRAS ABCG8 KCNK5 ANKS1A LIPA SH2B3 LPA MIA3 CDKN2A PCSK9 TRIB1
Column: mmc1.docx-0-Gene
Caption: Supplementary table 1SNPs included in the GRS

Paper: PMC6639589
